Source: Rummagene, which extracts columns of genes from supplementary tables. Genes are given as human symbols even where the study used another organism, and not in the table's order.

Genes (33): ABCB11, ABCC1, CFTR, ABCG1, ABCD1, ABCC12, ABCB1, ABCC8, ABCB7, ABCC4, ABCG4, ABCD2, TAP1, ABCA2, ABCC9, ABCF3, ABCB5, ABCC6, ABCB8, ABCF1, ABCC10, ABCC2, ABCB9, ABCA5, TAP2, ABCB10, ABCA3, ABCC3, ABCD4, ABCA7, ABCA4, ABCC5, ABCA12
Column: pone.0063895.pdf-1-Gene_symbol

Genes (45): ABCC8, ABCA4, ABCC10, ABCF3, ABCC1, ABCB11, CFTR, ABCD3, ABCA10, ABCB9, ABCF1, ABCA13, ABCC11, ABCB4, ABCB1, ABCA7, ABCC9, ABCF2, TAP2, ABCG2, ABCD1, ABCG1, ABCA3, ABCC3, ABCC4, ABCC5, ABCB10, ABCB6, ABCB8, ABCA1, ABCD4, ABCA12, ABCC2, TAP1, ABCE1, ABCD2, ABCC12, ABCC6, ABCA2, ABCA5, ABCB5, ABCB7, ABCA8, ABCA6, ABCA9
Column: pone.0063895.pdf-2-Unnamed_0

Paper: PMC3655950
